Paper: PMC7054001 (part 2 of 2)
Gene lists read by software from the paper's tables and supplementary files (Rummagene). Names were converted to human gene symbols, whatever the organism studied; row order is not kept.

Column: elife-52690-supp5.xlsx-aEC3_GSEA-Unnamed_1
Genes (173): BACE2, NT5E, ECM1, BCL6, HSPA1A, BMX, RPL18A, BTG2, CYTL1, RPS9, TMSB10, RPS19, NRBP2, ATP1B1, ITGBL1, RCAN1, LMO2, TINAGL1, PARM1, ADH7, FAM43A, GPX1, GABARAPL1, RPS24, CAV1, EPHX2, EIF1, ID1, RABAC1, KRT80, SERTAD1, COX4I1, FOSB, GPC6, GPR4, UBC, ZYX, NFKBIZ, SOCS3, CYP4B1, SGK1, TBX1, FOS, BCAM, EPHX1, THRA, MRPL48, ISL1, PDLIM3, NDUFB9, PON2, APOE, OTOGL, TMEM59, HLA-DMA, REEP5, ID3, RPLP1, SOD3, PNP, LIFR, GNAS, EFEMP1, CNN3, IER2, RBPMS, DHRS7, CXCL1, GATA6, COX8A, MYADM, TMEM64, CCN1, RPS3, PAM, S100A11, RPS14, BMP4, KLF2, RND1, SLCO2A1, ANXA11, ECRG4, ADH1C, PCDH7, COL1A2, TM4SF1, COX6A1, RPS15A, TNFRSF21, TMEM45A, ALDH3A1, IGFBP7, ATP5F1E, IER3, RPL32, RPLP2, UBL5, CLK1, RPL26, H3-3B, ATP5PD, DUSP1, MYLIP, C19orf53, TMEM176B, RBP1, APH1B, FABP5, STAB1, PLP2, KLK8, SPON1, ATF3, TMEM9, PER1, SELENOW, RPL7, CD74, JUNB, ARHGDIB, RNASE4, PPP1R15A, UBA52, CEBPD, DLX5, IFITM3, HS3ST1, FXYD6, CPE, GRIA3, FKBP2, ANXA1, FMO5, RPS4X, LGALS1, CLU, YBX1, QSOX1, UQCR10, RHOB, JUND, SELP, ZFP36, HSPB1, SDHB, S100A6, ATP1B3, S100A10, COX7A2, RPS5, FTL, JUN, CDH13, CHCHD2, SERPING1, BCAR1, GNGT2, EGR1, GPX4, CA8, CD164, AQP1, CD24, RPS7, GASK1B, ACE, GNG5, ARHGEF3, EIF3I, SOX7, LGMN, MYL6

Column: elife-52690-supp5.xlsx-aEC4_GSEA-Unnamed_1
Genes (213): SDC1, IFITM2, TM9SF2, BACE2, TM4SF1, TEK, GSN, KLF3, PER1, COL4A3, GPX4, ITGBL1, RBP1, P4HB, MKNK2, CAMK4, ADH1C, COXFA4, PDIA5, COX8A, PTPRJ, NAALADL2, NINJ1, TSPAN7, FKBP7, STXBP6, CRYAB, PAX9, WNK4, CTSL, CALCRL, GOLM1, CAV2, DDIT4, TWIST1, GXYLT2, ID3, CYP1B1, STAB1, ZYX, NPR1, PCOLCE2, GSTP1, NUPR1, TMBIM6, PECAM1, FRZB, CGNL1, PAM, NRP1, ITM2B, FTH1, DUSP1, PLEKHA6, RPL36AL, RRAS, TSC22D3, ALDH3A1, MORF4L1, ECRG4, SMPDL3A, ST3GAL4, NME2, HEXA, PROCR, SMOC1, TMTC1, CHST12, ICOSLG, ATP6V1F, TCN2, FOS, EGR1, NR1D1, SLC29A1, ORAI1, CDC42EP3, ECE1, CEMIP2, NKX2-3, FSTL1, RPL34, HFE, COX4I1, GPC4, GNAS, GJA5, RASA4, NDUFA11, CPE, CRY2, UQCR11, KLF2, IP6K3, SIRAL1, FEZ1, JUNB, FOSB, COL3A1, RGMA, CLDN15, KLHL31, COL4A4, NDUFA2, FMO2, PERP, PLA2G5, TMED3, LMCD1, CDKN1C, HEPH, EPHX1, SPARC, CALML4, VEGFA, TXNDC5, EPAS1, SORBS3, SULT1A1, BAMBI, ARL4D, IER2, IGFBP7, SELENOP, SLC43A1, GSTM2, RCN3, CRISPLD2, SLC3A2, PLVAP, S100A1, ZFP36, ATOX1, IER3, PDE3A, FBLN2, PRRT4, SLC43A3, CYTL1, ST3GAL5, UQCRB, SFRP1, SOD1, KCTD12, ICAM2, CTSH, RPL13A, GSTT1, PPP1R15A, ISL1, RAB5IF, HTRA1, LRP1, RASD2, CCND3, FHL1, NOTCH4, ASS1, SIRPA, SULF2, SELENBP1, MMP2, G0S2, AMIGO2, USE1, COX7A2, MCFD2, MICAL2, BGN, SLCO2A1, DPM3, CDC42EP5, RNF144A, SOD3, PTGIS, EMP2, RPL37, MGST3, ACE, APH1B, NCAM1, JAM2, RNF215, HEG1, PTGS1, ENG, CFH, LRP5, NFKBIA, MFAP5, ALDH2, MTUS1, KLK8, LOX, LRPAP1, SPON1, RAMP2, BOC, METRNL, SERPINH1, ATL2, LFNG, FNDC1, SRGN, CST3, JUN, GLCE, CREB3L1, TSPAN6, NUCB2, HYAL2, RNASE4, COX6B1

Column: elife-52690-supp5.xlsx-LEC_GSEA-Unnamed_1
Genes (818): PGRMC1, CNRIP1, AKAP13, CHST15, SGK3, MAML2, FGL2, TSC22D1, SGSM1, RAB11A, XDH, ATP8A2, ARMC1, MAF, TTC7B, SRPK1, SEMA6B, VARS1, RASGRP2, CDA, EDNRB, REEP1, ANXA2, GIMAP4, ADAMTS5, EEF2, TTC4, PPP1R2, ARF1, TPPP3, SNX3, S100A10, SULT1A1, ATP6V0A2, PURB, CCT3, PXN, TUBB6, GLIS3, APLP2, DGKZ, MAP1LC3B, CYB5B, ANGPT2, TSC22D3, HSPH1, PAK2, EBF1, GMFG, ITPK1, ARL4A, STRN, MRAS, EEIG2, ZCCHC14, PIP5K1C, UBASH3B, PDE8A, SMAD5, FLT4, LTBP1, CMTM3, CYB5R3, SPATS2L, PRKAR1A, NIBAN1, COMP, RCAN1, SELENOP, DYSF, TC2N, TCF4, GALNT1, SLC6A9, ZMIZ1, DNAH6, ABLIM2, FLNC, MTA2, COMMD8, RALGPS2, CCT4, ANGPTL4, HES1, A4GALT, DENND2A, SCN3A, ARL13B, SLC25A4, MAP3K1, HOXD10, STX3, ATP5F1B, ACAP2, RAB11FIP5, GJA1, LAMB1, NID2, EMP1, IGFBP4, TGFB3, SNED1, DPYSL3, LYVE1, MGLL, MPRIP, GLUD1, PALM, LRRN4CL, ATP2B1, MYLK, PKHD1L1, DAPK1, PRKD2, RALGAPA2, DPYSL2, SASH1, MGAT4B, TBC1D9B, ANKRD13A, PRRT1, NTN1, BAZ1B, EML4, ACOT7, RALGDS, MEOX1, TMEM100, APP, PRKCZ, CALCRL, NFAT5, TOM1L2, COLEC12, UCP2, TANC1, DCBLD2, FBN1, PSEN2, HYI, RPLP0, AFAP1L1, SIRPA, SH3TC1, HJURP, ABCA1, IL17RA, RGS7BP, ADAMTS9, GPSM2, TGFBR3, ACTB, AGFG1, TRAM1, FKBP1A, PPFIBP1, GUCY1A1, TSPAN12, GNG12, FXYD6, AMOTL1, LRRC1, UBC, AGRN, ATP13A3, NQO1, MYO1B, WIPI1, STAB1, ZMYND8, NFKBIA, UTRN, DUSP11, CNN3, CNN2, TGFBI, WSB1, PRDX1, SRRM1, CDC42EP5, DHRS3, TMEM64, PREX2, GIT2, PNN, CTNNA1, CDC42, APBA2, ARHGAP26, RADIL, TSPAN9, CLTC, PTPN18, NLGN2, ABCG2, NANS, GPRC5C, UGCG, TAX1BP3, EHD1, EIF4A2, LAMA4, CSNK1E, TSC22D2, ZFHX3, TBCB, ALDOA, CD55, ADAMTS1, SPTLC2, NTS, HSD3B7, PRKCH, IGFBP5, JAK3, DNAJA2, LUC7L3, BCR, RAP2A, PLAUR, NR1H3, SDC1, APC, WDR26, VPS39, ECE1, ELF4, CACYBP, MATR3, ATP9A, BTNL9, AIG1, ADRB2, STON2, TPD52, FOSL2, S100A16, APOBEC3B, ARHGAP23, RIPOR3, CTNNAL1, RALY, CDR2L, ENPP3, ST3GAL6, FAM174B, MUSTN1, NGF, SLFN5, SLC39A4, IL6R, TBXA2R, AS3MT, ADAMTSL1, MET, PLEKHB1, PLOD1, WNT9B, PCNA, MYO7A, TPCN1, SNCAIP, MGAT1, RGS16, CNDP2, SMTN, CAPN2, PTPN12, CARHSP1, TPM4, DENND4A, MIER1, SEC22B, NR3C1, ARHGAP42, KANK3, SLC45A3, HMCN1, PDE10A, IPO11, HSPA9, SBNO1, EPHX1, PGLYRP1, HNRNPK, NFATC1, ABCG1, CCND1, NR4A3, OAZ2, ITGA6, DAAM1, ARHGEF7, WNT2, STX2, MAP1B, NUDT4, MAP3K6, TRIOBP, SGTA, HNRNPR, AP3M1, MARCKSL1, ZNF521, SH3GL3, ACTR2, RBP7, PLK2, THRAP3, HMG20B, SEMA3A, PDLIM4, CYFIP2, SLC38A4, FAM43A, EIF3E, RBMS1, NSG1, CHMP2B, FERMT2, HSPA8, NDUFS8, DLG1, GIMAP6, ABLIM3, C16orf54, CD300LG, RCSD1, PTPRF, KBTBD11, NFE2L2, SLC25A5, GYPC, NDRG1, PELI2, MTMR12, LRRC42, PCP4L1, LGALS9, EEF1A1, MEF2C, CLDND1, SNTB2, PDCD1, SDF4, CNBP, TGFBR2, PLVAP, FMO1, SLC7A7, ZBTB46, GNG11, COTL1, SERPINE2, FLI1, SMYD2, TECPR1, DUSP6, RIN3, SPTBN1, PLEKHO2, OLFM1, LIMS1, CD151, YES1, TXNIP, ATP6V1B2, ADAMTSL4, REEP3, BOK, CLDN11, HIVEP3, CASKIN2, HSP90AB1, PRKAG2, OTUD1, PTGES3, CD36, DUOX2, STAP2, PHF20L1, MMRN1, EIF3G, RENBP, SPSB1, TTPAL, PDLIM1, MBOAT1, PACSIN3, SEMA3F, BZW1, RASSF9, ACTR3, ASPNAT, BAX, NBL1, MTUS1, TGM2, PROS1, HSPA4L, N4BP3, FILIP1, SERBP1, STOX2, CYP20A1, SERPING1, RELN, RAB8A, FAM110D, ETS1, CP, KIAA1191, TMOD2, SPTAN1, MPP7, COMT, TFPI, RAI14, CHST1, TSHZ2, DEGS1, DPP9, RABGAP1L, SEMA3D, OSTF1, ANK2, WWTR1, ERBIN, NAB1, GPIHBP1, PSMD1, NRP2, SORD, ECSCR, ARPC5, JAK1, NECTIN2, HTR2B, FRY, CREM, KLF11, HAT1, FOXC2, ZEB1, NRDC, CLCN4, ITM2C, USP10, DLL4, KLHL4, TUBB, PTPRK, MSRB3, ELK3, MYO1C, MTCH1, GNA13, PTPN14, SRSF10, ACKR5, SBF2, SH3PXD2A, TNS1, SH3GLB2, LPP, EPB41L2, DTX1, STAG2, ETFA, RASA1, HNRNPC, CNKSR3, FOXP2, RPS6KL1, BMP1, PDPN, MYO6, DDX6, RHOU, SLFN12, STRAP, UNC45B, JUP, FOXO1, ADD1, TLL1, FAH, TMSB4X, PARD6G, DPF2, TSPAN18, SRGAP2, FKBP5, B3GNT7, CALM2, TES, PGM1, USP24, EEF1G, CPNE3, STING1, MAFF, FTH1, LDB2, KDR, DUSP1, YPEL2, STT3B, ARHGEF40, PROX1, LMTK1, KLF10, GRAMD1A, ZCCHC24, MBD2, GNG2, LEPROT, HCFC1, TRIM37, CALD1, IL33, HIC1, IVNS1ABP, SH3BP5, ERRFI1, LPL, SRSF5, ITGB3, IER5, STARD8, SLC16A12, LFNG, ARHGAP27, CCDC141, MPDZ, SHISA5, PCBP2, ECM2, EFNA1, CALHM2, TGFB2, NFATC2, RHOA, TSPAN3, IFNAR2, MYC, DUSP2, PTN, UBE2G2, PRSS23, PUM2, RHOJ, VAV3, KLHL5, SEMA6A, DAB2, PEAK1, UBXN1, GJC2, XBP1, SMAGP, APPL2, MARCKS, SCAF11, VCP, PRKCQ, ACLY, EIF5A, TCN2, H6PD, ADPRH, KIAA0513, PLAT, LAMC1, BIK, TRAK2, CDC42EP2, MAST2, BTF3, TIPE1, USHBP1, SUMO3, PITPNC1, ROBO4, MACF1, PPM1F, SRSF3, SNAI1, ATP11C, CYB5A, PTMA, LCN2, NXN, SH3GLB1, EMCN, RASGEF1B, TBC1D4, ARHGEF3, TTYH1, RTKN, TMEM204, CFL2, SLC60A1, IFT43, SNRK, G3BP1, SBDS, RAN, ROCK2, CSNK2B, MDFIC, TWSG1, PMP22, SF1, ANXA4, SLCO3A1, TCP11L2, THSD1, UNC5B, USP25, BAG3, ETS2, C1orf54, EPHB4, PLCE1, RBBP4, HSP90AA1, IL7, AGAP1, SLC10A6, CD9, TNFRSF11A, CLDN5, TMEM33, ABI3BP, DMWD, FAM107B, CYBC1, PTPRE, MTSS1, UPF3A, B3GNT8, FLOT1, FZD6, DUSP3, DUOXA2, DAZAP2, VGLL4, OSBP, SF3B1, RAB3IL1, WNK1, TBC1D16, GPM6A, TTC9, HNRNPUL2, CD47, GIMAP8, HOXD9, MRFAP1, RPS2, PRICKLE1, NUP153, FLRT2, ZFP36L2, DLC1, GNGT2, APOLD1, NR2F2, LRG1, CLIC5, ADD3, THBD, PRRC2B, PLEKHO1, UBTD1, CEBPB, RASGRP3, IFITM3, HUWE1, BMI1, PLSCR3, TONSL, GIT1, NEK6, SNX5, TBX1, TUBA1A, LEPR, FSCN1, LYN, SHC1, SMAD1, NAGPA, PHACTR2, TIPARP, SYNE1, CAVIN2, GRAP, NKD1, IQSEC1, MICAL3, EIF5, SYPL1, RAC1, EMID1, RAB5C, CRK, CAPZB, ARHGAP29, MOSPD2, WIPF3, PPP1CA, SH2D3C, PRELP, TNXB, MAT2A, JADE1, DOCK9, NUCLEOLIN, RNF19B, DAPK2, SPNS2, XIAP, PPP2R5A, ZNF462, CDKN1A, LAMP2, RTN4RL1, POSTN, PKIG, CMTM7, BRD3, SLC31A2, DKK3, SSH2, ARAP3, SRI, TMSB10, TTYH2, IRF8, CSNK1A1, THY1, GNAI2, BPTF, MAP4K2, RGL1, HSPA12A, TTLL1, SAMSN1, KCTD17, FOXJ2, CPNE2, ANK3, SPRY1, TPST2, PDE4B, RPL4, KCNK5, HMGCL, PLEKHG3, STC1, VAPA, NID1, CSRP2, PLEKHG1, ULK2, ATP6V0E2, THSD4, RFTN2, PNRC1, JMY, KLC1, AHNAK, GUCY1B1, SLC25A3, CCT2, LRRC58, RBCK1, FAM124A, ENTREP1, ANKRD11, PDE2A, STK3, ENG, NFKB1, GRINA, QKI, TRIB1, MFAP2, SNN, PHC2, IFRD1, SLCO2B1, GPR137B, CEBPD, MAPRE2, LBP, SLFN12L, PCSK6, CD63, PRPF38B, AKAP12, RASSF10, FMNL2, PDCD6IP, FGD6, PTGFRN, LOXL2, FABP4, FCGRT, BHLHE40, TAGLN2, HLA-E, COBLL1, YWHAQ, PPARG, ANAPC16

Column: elife-52690-supp5.xlsx-LEC_ECKO-78_Genes_GSEA-Unnamed_1
Genes (77): MEOX1, SLC45A3, CYFIP2, STON2, NR2F2, GJC2, CCL21, ARHGAP27, ANK3, PROX1, IL33, WNT9B, RGS16, NID2, NFKBIA, PTN, RALGPS2, MMRN1, PCSK6, SLC16A12, SERPING1, RELN, SH3TC1, DUOXA2, SH3GL3, SGSM1, PARD6G, BOK, GMFG, ITGA6, FSCN1, VAV3, IRF8, NRP2, ADAMTSL1, DTX1, DIPK2B, GLIS3, HIC1, KBTBD11, HTR2B, SCN3A, RADIL, IGFBP5, FLRT2, EMID1, NECTIN2, TIPE1, UCP2, RIPOR3, TSPAN18, TP53I11, SLC39A4, MARCKSL1, RASGRP3, APBA2, GNG2, KLRB1, LBP, IFI27L2, PDPN, HSPA12A, WNT2, STC1, SLC38A4, TTYH1, LYVE1, IL7, MYO1B, EDNRB, SEMA3A, APOLD1, PRKCQ, KDR, TEC, NTS, KCNK5
